Paper: PMC10098326
Source: Rummagene, which extracts columns of genes from supplementary tables. Genes are given as human symbols even where the study used another organism, and not in the table's order.

Column: fonc-13-1113781.nxml--Description
Caption: closely correlated with the majority of gene markers of immune cells in HNSC ( **Table 2**)  Correlation analysis between CCDC60 and related genes and markers of immune cells in Tumor Immune Estimation Resource (TIMER2.0)CorT cell (general)CD3ECD2CD4 + T cellCD8 + T cellCD8BTh1STAT4STAT1IFN-γ (IFNG)TNF-α (TNF)Th2STAT6STAT5AIL13TfhIL21Th17IL17ATregCCR8STAT5BTGFβ (TGFB1)T cell exhaustionPDL1(PDCD1LG2)CTLA4LAG3TIM-3 (HAVCR2)GZMBB cellCD79AMonocyteCD115 (CSF1R)NeutrophilsCD11b (ITGAM)CCR7TAMCD68IL10M1 MacrophageIRF5COX2(PTGS2)M2 MacrophageVSIG4MS4A4ANatural killer cellKIR2DL3KIR2DL4KIR3DL1KIR3DL2KIR3DL3KIR2DS4Dendritic cellHLA-DQB1HLA-DRAHLA-DPA1BDCA-1(CD1C)BDCA-4(NRP1)CD11c (ITGAX)
Genes (32): IL17A, MS4A4A, STAT5B, CD8B, KIR2DL3, CD3E, KIR3DL2, STAT5A, GZMB, IRF5, KIR2DS4, CD79A, STAT6, CTLA4, HLA-DQB1, HLA-DPA1, CCR7, CCR8, KIR3DL3, STAT4, LAG3, CD2, STIM1, VSIG4, STAT1, KIR3DL1, IL13, HLA-DRA, IL21, KIR2DL4, IL10, CD68
